Paper: PMC11506915
Source: Rummagene, which extracts columns of genes from supplementary tables. Genes are given as human symbols even where the study used another organism, and not in the table's order.

Column: idr-16-00075.nxml-Table_1-Samples
Genes (9): ACKR2, C2, C3, C4A, C5, CENPX, DIO2, MAB21L3, UBA7
